Paper: PMC11355026
Source: Rummagene, which extracts columns of genes from supplementary tables. Genes are given as human symbols even where the study used another organism, and not in the table's order.

Column: ijms-25-09060.nxml-Table_1-Gene
Genes (6): MET, PTEN, FH, VHL, FLCN, BAP1
